Paper: PMC11177106
Gene lists read by software from the paper's tables and supplementary files (Rummagene). Names were converted to human gene symbols, whatever the organism studied; row order is not kept.

Column: 23489Supplementary_Table_S6.xls-PPI度值-Details_of_gene_topological_indices_in_PPI_network; 23489Supplementary_Table_S4.xls-Sheet1-The_overlapping_gene_symbols_between_disease_BC_and_drug_SYF
Genes (113): ABCC1, ACACA, ACHE, ADH1B, ADH1C, ADRB2, AHR, AKR1B1, AKR1C3, ALOX5, APP, AR, BCL2, BTK, CA2, CASP7, CAT, CCL2, CCNA2, CHEK1, COL1A1, COL3A1, CTSB, CTSD, CYCS, CYP1A2, CYP3A4, DPP4, DRD1, DRD2, EGF, EGFR, EGLN1, ESR1, ESR2, F3, F7, FASN, GABRA2, GJA1, GSK3B, GSR, GSTM1, GSTM2, GSTP1, HMOX1, HSPA5, HTR1A, HTR3A, IFNG, IL1B, IL2, IL6, INSR, JUN, KCNH2, KDR, MAOA, MAPK1, MAPK14, MAPK8, MET, MMP1, MMP10, MMP13, MMP2, MMP3, MMP8, MPO, MTOR, NCOA1, NCOA2, NOS2, NOS3, NQO1, NR3C1, NR3C2, ODC1, OPRM1, PGR, PIK3CG, PIM1, PLA2G4A, PLAT, PLAU, PON1, POR, PPARD, PPARG, PRSS1, PTGER3, PTGS1, PTGS2, PTPN1, RAC1, RB1, RHO, RXRA, RXRB, SCN5A, SELE, SELP, SLC6A2, SLC6A3, SLC6A4, SOD1, THBD, TNF, TOP1, TP53, VCAM1, VEGFA, XDH

Column: 23489Supplementary_Table_S2.xls-summary-Detailed_information_of_related_targets_and_gene_symbols_of_compounds_in_SYF
Genes (158): ABCC1, ACACA, ACHE, ACP3, ADH1A, ADH1B, ADH1C, ADRA1A, ADRA1B, ADRA1D, ADRA2A, ADRA2B, ADRA2C, ADRB1, ADRB2, AHR, AKR1B1, AKR1C3, ALOX5, AMY2A, APP, AR, BCL2, BTK, CA2, CASP7, CAT, CCL2, CCNA2, CHEK1, CHRM1, CHRM2, CHRM3, CHRM4, CHRM5, CHRNA2, CHRNA7, COL1A1, COL3A1, CTRB1, CTSB, CTSD, CYCS, CYP1A2, CYP3A4, DAO, DPP4, DRD1, DRD2, DRD5, EGF, EGFR, EGLN1, ESR1, ESR2, F3, F7, FASN, GABRA1, GABRA2, GABRA3, GABRA5, GABRA6, GABRE, GABRG3, GJA1, GRIA2, GRIK2, GSK3B, GSR, GSTM1, GSTM2, GSTP1, HMOX1, HRH1, HSPA5, HTR1A, HTR1B, HTR2C, HTR3A, IFNG, IL1B, IL2, IL6, INSR, JUN, KCNH2, KCNMA1, KDR, LTA4H, MAOA, MAOB, MAP2, MAPK1, MAPK14, MAPK8, MET, MGAM, MMP1, MMP10, MMP13, MMP2, MMP3, MMP8, MPO, MTOR, NCOA1, NCOA2, NOS2, NOS3, NQO1, NR3C1, NR3C2, ODC1, OPRD1, OPRM1, PDE3A, PGR, PIK3CG, PIM1, PKIA, PLA2G2E, PLA2G4A, PLAT, PLAU, PON1, POR, PPARD, PPARG, PPP3CA, PRSS1, PRSS3, PTGER3, PTGS1, PTGS2, PTPN1, PYGM, RAC1, RB1, RHO, RXRA, RXRB, SCN5A, SELE, SELP, SLC6A2, SLC6A3, SLC6A4, SOD1, THBD, TNF, TOP1, TOP2A, TP53, TUBB1, VCAM1, VEGFA, XDH

Column: 23489Supplementary_Table_S2.xls-DS-gene_symbol
Genes (76): ACHE, ADH1C, ADRA1A, ADRA1B, ADRA1D, ADRA2A, ADRB1, ADRB2, APP, AR, CA2, CASP7, CCNA2, CHEK1, CHRM1, CHRM2, CHRM3, CHRM5, CHRNA7, CTRB1, DPP4, DRD1, EGFR, ESR1, ESR2, GABRA1, GABRA3, GSK3B, GSTP1, HMOX1, IFNG, IL2, IL6, INSR, JUN, LTA4H, MAOA, MAOB, MAPK1, MAPK14, MET, MMP1, MMP13, MMP2, MMP8, NCOA1, NCOA2, NOS2, NOS3, NR3C1, NR3C2, OPRD1, OPRM1, PDE3A, PGR, PIK3CG, PIM1, PKIA, PLAU, PPARG, PRSS1, PTGS1, PTGS2, PTPN1, RB1, RXRA, SCN5A, SLC6A2, SLC6A3, SLC6A4, TNF, TOP1, TP53, TUBB1, VEGFA, XDH

Column: 23489Supplementary_Table_S2.xls-FL-Gene_symbol
Genes (29): ACHE, ADH1B, ADH1C, ADRA1B, AR, CA2, CHRM1, CHRM2, CHRM3, DPP4, ESR1, GABRA1, GABRA2, GABRA3, GABRA5, GABRA6, GRIA2, NCOA2, NOS3, NR3C1, NR3C2, PDE3A, PGR, PRSS1, PTGS1, PTGS2, RXRA, SCN5A, SLC6A2

Column: 23489Supplementary_Table_S2.xls-YYH-Gene_symbol
Genes (126): ACACA, ACHE, ACP3, ADRA1A, ADRA1B, ADRA1D, ADRA2A, ADRA2B, ADRB1, ADRB2, AHR, AKR1B1, AKR1C3, ALOX5, APP, AR, BCL2, CA2, CASP7, CCL2, CCNA2, CHEK1, CHRM1, CHRM2, CHRM3, CHRM4, CHRM5, CHRNA2, CHRNA7, COL1A1, COL3A1, CTSD, CYP1A2, CYP3A4, DPP4, DRD1, DRD2, DRD5, EGF, EGFR, ESR1, ESR2, F3, F7, GABRA1, GABRA2, GABRA3, GABRA6, GABRE, GABRG3, GJA1, GRIA2, GSK3B, GSTM1, GSTM2, GSTP1, HMOX1, HRH1, HSPA5, HTR1A, HTR1B, HTR2C, HTR3A, IFNG, IL1B, IL2, IL6, INSR, JUN, KCNH2, KCNMA1, KDR, MAOB, MAPK1, MAPK14, MAPK8, MET, MGAM, MMP1, MMP2, MMP3, MPO, NCOA1, NCOA2, NOS2, NOS3, NQO1, NR3C1, NR3C2, ODC1, OPRD1, OPRM1, PDE3A, PGR, PIK3CG, PIM1, PKIA, PLAT, PLAU, PON1, POR, PPARG, PPP3CA, PRSS1, PTGER3, PTGS1, PTGS2, PTPN1, PYGM, RB1, RXRA, RXRB, SCN5A, SELE, SLC6A2, SLC6A3, SLC6A4, SOD1, THBD, TNF, TOP1, TOP2A, TP53, VCAM1, VEGFA, XDH

Column: 23489Supplementary_Table_S2.xls-EZ-Gene_symbol
Genes (42): ACHE, ADH1B, ADH1C, ADRA1A, ADRA1B, AKR1B1, AR, BCL2, CA2, CHRM1, CHRM2, CHRM3, CHRNA7, CTSD, DPP4, ESR1, GABRA1, GABRA2, GABRA3, GABRA5, GABRA6, GRIA2, GRIK2, GSK3B, MAPK14, NCOA2, NOS2, NOS3, NR3C1, NR3C2, PDE3A, PGR, PIM1, PPARG, PRSS1, PTGS1, PTGS2, RB1, RXRA, SCN5A, SLC6A2, TP53

Column: 23489Supplementary_Table_S2.xls-BZL-Gene_symbol
Genes (118): ACACA, ACHE, ACP3, ADH1C, ADRA1A, ADRA1B, ADRA1D, ADRA2A, ADRB1, ADRB2, AHR, AKR1B1, ALOX5, APP, AR, BCL2, CA2, CASP7, CCL2, CCNA2, CHEK1, CHRM1, CHRM2, CHRM3, CHRM4, CHRNA2, CHRNA7, COL1A1, COL3A1, CTRB1, CTSD, CYCS, CYP1A2, CYP3A4, DPP4, DRD1, EGF, EGFR, EGLN1, ESR1, ESR2, F3, F7, GABRA1, GABRA2, GABRA3, GABRA5, GJA1, GSK3B, GSTM1, GSTM2, GSTP1, HMOX1, HSPA5, IFNG, IL1B, IL2, IL6, INSR, JUN, KCNH2, KCNMA1, KDR, LTA4H, MAOA, MAOB, MAP2, MAPK1, MAPK14, MET, MGAM, MMP1, MMP2, MMP3, MPO, NCOA1, NCOA2, NOS2, NOS3, NQO1, NR3C1, NR3C2, ODC1, OPRM1, PDE3A, PGR, PIK3CG, PIM1, PKIA, PLAT, PLAU, PON1, POR, PPARD, PPARG, PRSS1, PTGER3, PTGS1, PTGS2, PTPN1, PYGM, RB1, RHO, RXRA, SCN5A, SELE, SLC6A2, SLC6A3, SLC6A4, SOD1, THBD, TNF, TOP1, TOP2A, TP53, VCAM1, VEGFA, XDH

Column: 23489Supplementary_Table_S2.xls-XKC-Gene_symbol
Genes (113): ABCC1, ACACA, ACHE, ACP3, ADH1C, ADRA1A, ADRA1B, ADRA2A, ADRB1, ADRB2, AHR, AKR1B1, AKR1C3, ALOX5, APP, AR, BCL2, CA2, CASP7, CCL2, CCNA2, CHEK1, CHRM1, CHRM2, CHRM3, CHRM4, CHRNA2, CHRNA7, COL1A1, COL3A1, CTRB1, CTSD, CYP1A2, CYP3A4, DPP4, DRD1, EGF, EGFR, ESR1, ESR2, F3, F7, GABRA1, GABRA2, GABRA3, GABRA5, GJA1, GSK3B, GSR, GSTM1, GSTM2, GSTP1, HMOX1, IFNG, IL1B, IL2, IL6, INSR, JUN, KCNH2, LTA4H, MAOA, MAOB, MAP2, MAPK1, MAPK14, MAPK8, MET, MGAM, MMP1, MMP2, MMP3, MPO, NCOA1, NCOA2, NOS2, NOS3, NQO1, NR3C1, NR3C2, ODC1, OPRM1, PDE3A, PGR, PIK3CG, PIM1, PLAT, PLAU, PON1, POR, PPARG, PPP3CA, PRSS1, PTGER3, PTGS1, PTGS2, PTPN1, RB1, RXRA, SCN5A, SELE, SLC6A2, SLC6A3, SLC6A4, SOD1, THBD, TNF, TOP1, TOP2A, TP53, VCAM1, VEGFA, XDH

Column: 23489Supplementary_Table_S2.xls-LK-Gene_symbol
Genes (87): ACACA, ACHE, ACP3, ADRB2, AHR, AKR1B1, ALOX5, AR, BCL2, CA2, CASP7, CAT, CCL2, CCNA2, CHEK1, COL1A1, COL3A1, CTSD, CYP1A2, CYP3A4, DPP4, EGF, EGFR, ESR1, ESR2, F3, F7, FASN, GABRA1, GJA1, GSK3B, GSTM1, GSTM2, GSTP1, HMOX1, HSPA5, IFNG, IL1B, IL2, IL6, INSR, JUN, KCNH2, MAOB, MAPK1, MAPK14, MGAM, MMP1, MMP10, MMP2, MMP3, MPO, MTOR, NCOA2, NOS2, NOS3, NQO1, NR3C1, NR3C2, ODC1, PGR, PIK3CG, PIM1, PLA2G4A, PLAT, PLAU, PON1, POR, PPARG, PRSS1, PTGER3, PTGS1, PTGS2, PTPN1, RB1, RXRA, SCN5A, SELE, SOD1, THBD, TNF, TOP1, TOP2A, TP53, VCAM1, VEGFA, XDH

Column: 23489Supplementary_Table_S2.xls-BZ-Gene_symbol
Genes (22): ACHE, ADRA1A, ADRB2, AR, CHRM1, CHRM2, CHRM3, CHRNA7, DPP4, ESR1, ESR2, GABRA1, NCOA1, NCOA2, NOS2, NOS3, OPRM1, PGR, PPARG, PTGS2, RXRA, SCN5A

Column: 23489Supplementary_Table_S2.xls-SJC-Gene_symbol
Genes (123): ACACA, ACHE, ACP3, ADH1A, ADH1B, ADH1C, ADRA1A, ADRA1B, ADRA1D, ADRA2A, ADRA2B, ADRA2C, ADRB1, ADRB2, AHR, AKR1B1, ALOX5, AMY2A, AR, BCL2, BTK, CA2, CCL2, CCNA2, CHEK1, CHRM1, CHRM2, CHRM3, CHRM4, CHRNA2, CHRNA7, COL1A1, COL3A1, CTRB1, CTSB, CTSD, CYP1A2, CYP3A4, DAO, DPP4, DRD1, EGF, EGFR, ESR1, ESR2, F3, F7, FASN, GABRA1, GABRA2, GABRA3, GABRA5, GABRA6, GJA1, GRIA2, GSK3B, GSTM1, GSTM2, GSTP1, HMOX1, HSPA5, HTR3A, IFNG, IL1B, IL2, IL6, INSR, JUN, KCNH2, LTA4H, MAOA, MAOB, MAP2, MAPK1, MAPK14, MAPK8, MGAM, MMP1, MMP10, MMP2, MMP3, MPO, NCOA2, NOS2, NOS3, NQO1, NR3C1, ODC1, OPRM1, PDE3A, PGR, PIK3CG, PIM1, PLA2G2E, PLAT, PLAU, PON1, POR, PPARG, PRSS1, PRSS3, PTGER3, PTGS1, PTGS2, PTPN1, RAC1, RB1, RXRA, SCN5A, SELE, SELP, SLC6A2, SLC6A3, SLC6A4, SOD1, THBD, TNF, TOP1, TOP2A, TP53, VCAM1, VEGFA, XDH
